Paper: PMC13233306
Gene lists read by software from the paper's tables and supplementary files (Rummagene). Names were converted to human gene symbols, whatever the organism studied; row order is not kept.

Column: 41375_2026_2920_MOESM2_ESM.xlsx-Table_S4-Unnamed_5
Genes (2365): A1BG AAK1 AAMP AASDHPPT AATF ABCB1 ABCD2 ABCE1 ABCF1 ABHD14B ABHD3 ABI1 ABRAXAS1 ABT1 ABTB1 ABTB3 ACAA1 ACADVL ACAP1 ACBD3 ACBD6 ACP1 ACTB ACTR2 ACTR3 ACYP2 ADA2 ADAM10 ADAMTS10 ADARB2 ADD1 ADH5 ADIPOR1 ADNP ADRM1 ADSL ADSS2 AFF1 AFF4 AFG2A AFTPH AGGF1 AGO2 AGTPBP1 AHCTF1 AHI1 AHNAK AHSA1 AIMP1 AIP AK3 AKAP11 AKAP17A AKAP7 AKIRIN1 AKNA AKR1B1 AKT2 AKT3 ALG13 ALMS1 AMD1 AMZ2 ANAPC16 ANGEL2 ANK3 ANKH ANKHD1 ANKIB1 ANKRD10 ANKRD11 ANKRD13D ANKRD17 ANKRD36 ANKRD36B ANKRD36C ANKRD44 ANKRD49 ANKZF1 ANP32E ANTKMT AP2M1 AP2S1 AP3B1 APBA2 APBB1 APBB1IP APEX1 API5 APOLD1 APPL2 APRT AQP3 ARAP2 ARB2A ARCN1 ARF1 ARFGEF1 ARHGAP12 ARHGAP21 ARHGAP25 ARHGAP26 ARHGAP30 ARHGAP4 ARHGAP45 ARHGAP5 ARHGAP9 ARHGDIA ARHGEF1 ARHGEF18 ARHGEF2 ARHGEF3 ARID1A ARID2 ARID4A ARID5A ARIH1 ARIH2 ARL14EP ARL15 ARL2 ARL2BP ARL4C ARL5A ARL6IP1 ARL8B ARLN ARMC8 ARMH1 ARPC1B ARPC2 ARPC3 ARPC4 ARPC5L ARRDC1 ASAH1 ASF1A ASH1L ASXL1 ASXL2 ATE1 ATF2 ATF4 ATF6 ATF6B ATF7IP2 ATG12 ATG3 ATG4B ATG5 ATIC ATOSA ATOX1 ATP10A ATP11B ATP2B1 ATP5F1A ATP5F1B ATP5F1C ATP5IF1 ATP5MC1 ATP5MC3 ATP5MF ATP5MJ ATP5PB ATP5PD ATP5PF ATP6AP1 ATP6AP2 ATP6V0B ATP6V0E1 ATP6V0E2 ATP6V1F ATP6V1G1 ATP6V1H ATR ATRX ATXN10 ATXN2L ATXN3 ATXN7L1 AUH AUP1 AURKAIP1 B3GAT3 BABAM1 BABAM2 BACC1 BACH1 BANF1 BAX BAZ1A BAZ1B BAZ2A BBLN BBS2 BBS9 BBX BCAP31 BCAS3 BCAS4 BCCIP BCKDHB BCL2 BCL9L BECN1 BEX2 BEX3 BFAR BICRAL BIRC3 BIRC6 BLCAP BLMH BLOC1S1 BLOC1S2 BLOC1S4 BLOC1S5 BLTP1 BMAL1 BNIP3L BPTF BRAF BRD10 BRD2 BRD4 BRD7 BRI3 BSDC1 BST2 BTAF1 BTBD10 BTBD7 BTF3 BTG2 BTN3A2 BTN3A3 BUB3 BZW1 C11orf68 C11orf98 C12orf57 C15orf40 C16orf54 C18orf32 C19orf25 C19orf53 C1D C1QBP C1orf162 C20orf204 C22orf39 C6orf89 C9orf78 CAAP1 CAB39 CACUL1 CACYBP CALCOCO1 CALCOCO2 CALM3 CAMK2D CAMK4 CAMKMT CAND1 CANX CAPRIN1 CAPZA1 CAPZA2 CAPZB CARD11 CARD16 CARHSP1 CARS1 CASK CASP4 CASP8AP2 CAST CBFA2T2 CBL CBLB CBX1 CBX3 CCAR1 CCDC14 CCDC174 CCDC186 CCDC25 CCDC28A CCDC66 CCDC69 CCDC7 CCDC85B CCDC88C CCDC90B CCDC91 CCM2 CCNH CCNK CCNL1 CCNL2 CCNT2 CCNY CCPG1 CCS CCSER2 CCT4 CCT6A CCT7 CCT8 CD2 CD2AP CD37 CD3G CD47 CD52 CD55 CD69 CD7 CD74 CD96 CD99 CDC123 CDC14A CDC16 CDC25B CDC26 CDC27 CDC42 CDC42SE1 CDC42SE2 CDC50A CDC73 CDIPT CDK11B CDK12 CDK13 CDK17 CDK2AP2 CDK5RAP2 CDKAL1 CDKN1B CDKN2AIP CDV3 CEBPB CEBPZOS CELF2 CEMIP2 CENPK CENPT CEP120 CEP290 CEP57 CEP68 CEP85L CEP95 CERT1 CFAP97 CFDP1 CFL1 CFLAR CHCHD10 CHCHD2 CHCHD3 CHCHD5 CHCHD7 CHD1 CHD3 CHD4 CHD6 CHD8 CHD9 CHIC2 CHKB CHMP4A CHMP5 CHMP7 CHORDC1 CHTOP CIAO1 CIB1 CIZ1 CLASP1 CLASP2 CLCN3 CLDND1 CLEC11A CLEC2B CLEC2D CLINT1 CLIP4 CLK1 CLK2 CLK3 CLK4 CLMB CLNS1A CLTA CLTC CLYBL CMPK1 CMTM8 CNIH1 CNIH4 CNN2 CNOT1 CNOT4 CNOT6L CNOT8 CNPY2 CNPY3 CNST CNTRL COA1 COA5 COG5 COMMD10 COMMD2 COMMD3 COMMD7 COMT COP1 COPA COPB2 COPE COPS5 COPS6 COPS8 COPS9 COTL1 COX11 COX14 COX16 COX19 COX5A COX6B1 COX6C COX7B COXFA4 CPNE1 CPNE3 CPQ CREB1 CREBBP CREBRF CREBZF CRIP1 CRLF3 CRTAM CRTC3 CRYBG1 CSGALNACT2 CSNK1A1 CSNK1D CSNK2B CSTB CTBP1 CTC1 CTCF CTDSP1 CTDSP2 CTNNB1 CTSC CTSD CTSS CTSW CUL2 CUL3 CUL4A CUL4B CUTA CUX1 CWC25 CWC27 CXCR4 CYBC1 CYC1 CYFIP2 CYLD CYP20A1 CYRIB CYTH4 CYTIP CZIB DAD1 DAP3 DARS1 DAXX DAZAP2 DBI DBP DCAF10 DCAF15 DCAF7 DCAF8 DCK DCP1A DCTN4 DCXR DDA1 DDB1 DDHD1 DDOST DDRGK1 DDX1 DDX17 DDX18 DDX21 DDX23 DDX24 DDX27 DDX39B DDX3X DDX3Y DDX42 DDX46 DDX50 DDX55 DDX56 DDX6 DECR1 DEGS1 DENND2D DENND4C DENND5A DGCR6L DGKD DGKE DHPS DHRS3 DHRS7 DHX30 DHX36 DHX9 DIAPH1 DIDO1 DIP2B DIPK1A DIS3L2 DKC1 DLG1 DLST DMXL1 DNAJA2 DNAJB6 DNAJC13 DNAJC19 DNAJC2 DNAJC21 DNAJC4 DNAJC7 DNAJC8 DNAJC9 DNMT1 DNPH1 DNTTIP2 DOCK10 DOCK11 DOCK2 DOCK9 DPEP2 DPF2 DPH5 DPH7 DPM1 DPP7 DPY30 DPYD DRAM2 DRAP1 DSTN DTNB DUS1L DUT DYM DYNC1H1 DYNC1I2 DYNLL1 DYNLRB1 DYNLT1 DYRK1A E2F3 E2F4 EBPL ECHDC1 ECHS1 ECI2 EDEM3 EDF1 EEA1 EEF2 EEIG1 EFCAB14 EHBP1 EHMT1 EIF1AX EIF1AY EIF1B EIF2AK1 EIF2B5 EIF2D EIF2S2 EIF2S3 EIF3B EIF3E EIF3F EIF3G EIF3J EIF4A1 EIF4E EIF4E2 EIF4G1 EIF5 EIF5A EIF5B ELF2 ELK3 ELMO1 ELOB EMB EMC10 EML3 EMP3 ENOSF1 ENSA ENTPD4 ENY2 EP300 EPB41 EPHX2 EPS15 ERAP2 ERC1 ERCC5 ERCC6L2 ERGIC2 ERGIC3 ERH ERLEC1 ERP29 ERP44 ESCO1 ESD ESF1 ESYT1 ETFA ETFRF1 ETNK1 EWSR1 EXOC1 EXOC2 EXOC4 EXOSC1 EXOSC7 EZH1 FAAP20 FAF1 FAM107B FAM111A FAM117B FAM120A FAM120B FAM133B FAM13B FAM162A FAM217B FAM3A FAM50A FAM76B FARS2 FARSA FBRS FBXL17 FBXL20 FBXL3 FBXL5 FBXO11 FBXO21 FBXO3 FBXO33 FBXO34 FBXO9 FBXW4 FCER1G FCGBP FCHSD2 FDFT1 FDPS FDX1 FGD3 FKBP5 FLNA FLNB FLOT1 FLOT2 FMN1 FMNL1 FNIP1 FNTA FOXJ3 FPGS FRA10AC1 FRYL FSAF1 FTO FUBP1 FUS FXYD5 FYRD1 G3BP2 GABARAPL2 GADD45B GADD45GIP1 GALNT11 GALNT2 GANAB GART GATAD2A GATAD2B GBP1 GBP2 GBP4 GCC2 GDI1 GHITM GID8 GIGYF2 GIMAP5 GIMAP6 GIMAP8 GIT2 GKAP1 GLCCI1 GLG1 GLO1 GLOD4 GLRX GLS GLUD1 GMCL1 GMDS GMPS GNB1 GNG2 GNG5 GNPDA1 GNPTG GOLGA4 GOLGA8A GOLGB1 GOLM2 GON4L GOPC GOSR1 GPATCH2L GPATCH4 GPBP1 GPCPD1 GPHN GPI GPR155 GPS2 GPSM3 GRB2 GRK2 GRK6 GRSF1 GSDMD GSK3B GSPT1 GSTK1 GSTO1 GTF2A2 GTF2B GTF2F1 GTF2I GTF2IRD2B GTF3C6 GTPBP4 GUK1 GYPC GZMM H1-10 H1-2 H1-3 H2AC20 H2AC6 H2AJ H2AZ1 H3-3B H4C3 H4C5 HABP4 HACD4 HADHA HADHB HAGHL HARS1 HAX1 HBP1 HBS1L HCLS1 HCST HDAC1 HDAC2 HDGF HEATR1 HECA HECTD4 HERC1 HERC4 HERPUD2 HEXA HEXD HIBCH HIGD2A HIKESHI HIP1R HIPK3 HIVEP2 HK1 HLA-DPB1 HLA-F HLA-G HM13 HMGA1 HMGB2 HMGN1 HMGN3 HMOX2 HNRNPA0 HNRNPA3 HNRNPDL HNRNPF HNRNPH3 HNRNPK HNRNPL HNRNPM HNRNPR HNRNPUL1 HP1BP3 HPCAL1 HSF1 HSP90AA1 HSP90B1 HSPA5 HSPA8 HSPH1 HUWE1 IAH1 IARS1 IARS2 IBTK ICAM2 ICAM3 ICE1 IDS IER2 IER3IP1 IFI16 IFITM1 IFITM2 IFNAR1 IFNAR2 IGF1R IGF2R IGFLR1 IKBKE IKZF1 IL10RA IL16 IL17RA IL27RA IL6R IL6ST ILF2 ILK IMPDH2 INO80 INO80D INO80E INPP4A INPP4B INPP5D INTS10 INTS8 INVS IP6K2 IPCEF1 IQCB1 IQGAP1 IRAG2 IRAK4 IREB2 IRF2 IRF3 IST1 ISY1 ITCH ITFG1 ITFG2 ITGA4 ITGA6 ITGAL ITGB2 ITM2A ITPKB ITPR1 ITPR2 ITSN2 IVNS1ABP IWS1 JADE1 JAML JARID2 JCHAIN JTB JUN JUNB JUND KANSL1 KARS1 KAT6B KAT7 KCNAB2 KCNQ1 KCNQ5 KDELR1 KDM1A KDM2A KDM3B KDM4C KDM5A KDM5D KDM6A KDM7A KHDRBS1 KIAA0232 KIAA0586 KIAA1328 KIDINS220 KIF5B KIZ KLF13 KLF6 KLF7 KLHDC2 KLHL20 KLHL22 KMT5B KPNA4 KPNA5 KPNA6 KPNB1 KRR1 KRT10 KRTCAP2 LAGE3 LAMP1 LAMTOR2 LAMTOR4 LARP1 LARP4B LARP7 LBR LCOR LCP1 LDB1 LDHA LDHB LDLRAD4 LEPROTL1 LFNG LGALS8 LIME1 LITAF LMAN1 LMAN2 LMBR1L LMBRD1 LNPEP LPIN2 LRBA LRPPRC LRRC37A3 LRRFIP1 LRRN3 LSM2 LSM3 LSM4 LSM8 LSR LTA4H LTAP1 LTB LUC7L LUC7L2 LUC7L3 LY6E LY9 LYAR LYPLA1 LYPLAL1 LYSMD2 LZIC M6PR MACO1 MAEA MAF1 MAGED1 MAGED2 MAGOH MAL MALT1 MAN1A2 MAN2A1 MANBA MAP1LC3B MAP2K1 MAP2K2 MAP2K4 MAP2K5 MAP3K2 MAP3K4 MAP3K7 MAP4 MAP4K5 MAP7D1 MAPK1 MAPK14 MAPK1IP1L MAPKAP1 MAPRE1 MARCKSL1 MARF1 MARK2 MARK3 MAT2A MAZ MBD2 MBD5 MBNL2 MBP MBTD1 MBTPS1 MCCC2 MCL1 MCM9 MCPH1 MDFIC MDH1 MDH2 MDM4 MDN1 ME2 MEA1 MECP2 MED10 MED11 MED13L MED27 MED28 MED4 MEF2A METAP2 METTL15 METTL16 METTL5 MFF MGA MGAT1 MGMT MIA2 MICOS10 MICOS13 MICU2 MIER1 MIF4GD MIS18BP1 MITD1 MKNK2 MKRN1 MLLT10 MLXIP MMADHC MMP24OS MMP28 MOAP1 MOB1A MOB4 MORC3 MORF4L2 MPC1 MPC2 MPHOSPH10 MPLKIP MPRIP MPV17 MRFAP1 MRPL16 MRPL20 MRPL22 MRPL24 MRPL3 MRPL33 MRPL34 MRPL38 MRPL4 MRPL41 MRPL43 MRPL51 MRPL55 MRPS15 MRPS16 MRPS18B MRPS18C MRPS24 MRPS25 MRPS26 MRPS27 MRPS30 MRPS31 MRPS6 MRPS7 MRTFA MSH3 MSL3 MT-CYB MT-ND6 MT2A MTA3 MTAP MTERF4 MTHFS MTIF3 MTPN MTREX MTRFR MX2 MXI1 MYC MYDGF MYH9 MYL12A MYO9A MYO9B MZT2A N4BP1 N4BP2L1 N4BP2L2 NAA10 NAA38 NAA60 NAAA NADSYN1 NAE1 NAP1L1 NAPA NARS1 NASP NBDY NBEA NBN NBPF12 NBPF19 NCBP2 NCBP2AS2 NCF1 NCKAP1L NCOA1 NCOA2 NCOA3 NCOA7 NDE1 NDFIP1 NDUFA1 NDUFA10 NDUFA11 NDUFA12 NDUFA3 NDUFA7 NDUFAB1 NDUFAF2 NDUFAF3 NDUFB1 NDUFB2 NDUFB3 NDUFB5 NDUFB6 NDUFB9 NDUFC1 NDUFS1 NDUFS3 NDUFS6 NDUFS7 NDUFS8 NDUFV1 NDUFV2 NEDD8 NEK1 NEK7 NEK9 NELL2 NENF NFAT5 NFATC2 NFATC2IP NFATC3 NFKB1 NFKBIA NGLY1 NGRN NHP2 NIFK NIN NINJ1 NIPBL NLRC5 NME2 NME3 NMI NMT1 NNT NOB1 NOC2L NOG NOL7 NOL8 NOLC1 NOP10 NOP14 NOP56 NOP58 NOTCH2NLC NPAT NPEPPS NPHP3 NPM1 NR1D2 NR1H2 NR3C1 NRBP1 NRCAM NRDC NRF1 NRIP1 NSA2 NSD1 NSD3 NSF NSMAF NSMCE1 NSMCE2 NSMCE3 NSMCE4A NSRP1 NSUN5 NSUN6 NT5C NT5C2 NT5C3A NUCB1 NUCKS1 NUCLEOLIN NUDC NUDCD2 NUDCD3 NUDT16L1 NUDT2 NUDT21 NUDT4 NUDT5 NUFIP2 NUMA1 NUP107 NUP133 NUP210 NUP214 NUP50 NUP88 NUTF2 OARD1 OAZ1 OCIAD1 OCIAD2 ODC1 ODF2L OGA OGFR OLA1 OPA1 ORAI1 ORC2 ORC3 ORC5 ORMDL1 ORMDL3 OS9 OSBP OSBPL8 OSBPL9 OSTC OSTF1 OTUB1 OTULIN OTULINL OXA1L OXCT1 OXLD1 OXNAD1 OXR1 OXSR1 P4HB PABPC4 PAFAH1B1 PAG1 PAGR1 PAIP2 PAK1 PARN PARP4 PARP8 PASK PBDC1 PBX3 PCBP1 PCF11 PCGF5 PCID2 PCMT1 PCMTD2 PCNP PCNX1 PCNX2 PCNX4 PDAP1 PDCD10 PDCD2 PDCD5 PDCD6IP PDCD7 PDE3B PDE4B PDE4D PDE4DIP PDHB PDIA6 PDK3 PDS5A PDSS2 PECAM1 PET100 PEX1 PEX2 PFDN1 PFDN2 PFDN4 PFDN6 PGAM1 PGK1 PGLS PGRMC2 PHACTR4 PHB1 PHF11 PHF12 PHF14 PHF20 PHF20L1 PHKB PI4KA PIAS1 PIBF1 PIGC PIGL PIH1D1 PIK3CD PIK3IP1 PIK3R1 PIK3R5 PIM2 PIN1 PIN4 PITHD1 PITPNC1 PKIA PKM PKN1 PKN2 PLAAT4 PLAC8 PLCG1 PLCL1 PLCL2 PLEKHA1 PLEKHA7 PLEKHB2 PLEKHO1 PLGRKT PLIN2 PLPBP PLRG1 PMPCB PMS1 PNKD PNN POGZ POLE3 POLE4 POLR1D POLR1H POLR2B POLR2C POLR2F POLR2G POLR2K POLR2L POLR3GL POM121 POM121C POMP POP5 POU2F1 POU2F2 PPA1 PPA2 PPAN PPARD PPCS PPHLN1 PPIB PPIE PPIL4 PPIP5K2 PPM1B PPM1G PPP1CA PPP1CB PPP1CC PPP1R10 PPP1R11 PPP1R12A PPP1R14B PPP1R18 PPP1R2 PPP1R35 PPP1R7 PPP2R1A PPP2R2A PPP2R2D PPP2R5A PPP2R5E PPP3CC PPP3R1 PPP4R2 PPP4R3A PPP6C PPP6R1 PPP6R2 PPP6R3 PPWD1 PQBP1 PRAG1 PRDM2 PRDX1 PRDX2 PRDX5 PRELID1 PREPL PREX1 PRH1 PRKAA1 PRKACB PRKAG2 PRKAR1A PRKAR1B PRKCSH PRKD3 PRKDC PRKN PRMT1 PRMT2 PRP4K PRPF19 PRPF3 PRPF31 PRPF38A PRPF38B PRPF40A PRR13 PRR14L PRR5 PRRC2A PRRC2B PRRC2C PSMA1 PSMA2 PSMA3 PSMA4 PSMA5 PSMA7 PSMB10 PSMB2 PSMB3 PSMB4 PSMB6 PSMB7 PSMC3 PSMC5 PSMC6 PSMD11 PSMD12 PSMD13 PSMD2 PSMD4 PSME2 PSME4 PTAR1 PTBP1 PTBP2 PTBP3 PTCD3 PTEN PTK2B PTP4A2 PTPN11 PTPN2 PTPN6 PTPRA PTPRCAP PTPRJ PUF60 PUM3 PYCR2 PYURF QRICH1 R3HDM4 RAB11A RAB11B RAB18 RAB1A RAB21 RAB33A RAB3GAP1 RAB3GAP2 RAB5C RAB5IF RAB6A RAB7A RAB8B RABAC1 RABEP1 RABGAP1L RABL3 RAC2 RAD21 RAD23A RAD23B RAD50 RALA RALBP1 RALGAPA2 RALGAPB RALGPS2 RAN RANBP2 RANBP3 RAP1B RAP1GDS1 RAPGEF1 RAPGEF6 RARS2 RASA1 RASA3 RASAL3 RASGRF2 RASGRP1 RASGRP2 RASSF3 RB1 RBBP4 RBBP6 RBCK1 RBFOX2 RBIS RBL2 RBM17 RBM25 RBM26 RBM27 RBM33 RBM38 RBM42 RBM5 RBM6 RBM8A RBMS1 RBMX RC3H2 RCAN3 RCN2 RCOR3 RCSD1 REEP5 REL RELCH REPS1 RERE RETREG1 RETREG3 REV3L REX1BD RFC1 RFFL RFTN1 RFX7 RGCC RGL4 RGS10 RGS14 RHOF RHOG RIC1 RIC3 RIF1 RIN3 RIOK3 RMP64 RNASEH2C RNASEK RNASET2 RNF10 RNF111 RNF115 RNF125 RNF126 RNF138 RNF145 RNF149 RNF157 RNF166 RNF167 RNF168 RNF20 RNF216 RNF220 RNF34 RNF38 RNF4 RNF44 RNF5 RNF7 RNH1 RNMT RNPC3 RNPS1 RO60 ROCK1 RPAP2 RPF1 RPIA RPL22L1 RPL7L1 RPN1 RPN2 RPP21 RPRD1A RPS10 RPS10-NUDT3 RPS6KA3 RPS6KA5 RRAGA RRP7A RSAD1 RSBN1 RSBN1L RSF1 RSL24D1 RSU1 RTF1 RTF2 RTRAF RUNX1 RUNX2 S100A10 S100A4 S1PR4 SACM1L SAFB SAMD9 SAMHD1 SAMSN1 SART3 SAT1 SAT2 SATB1 SBDS SBF2 SBNO1 SCAF11 SCAF8 SCAMP2 SCAMP3 SCAND1 SCAPER SCFD2 SCLT1 SCMH1 SCML1 SCNM1 SCP2 SDAD1 SDCCAG8 SDF4 SDHAF2 SDHB SDHC SDHD SDR39U1 SEC11A SEC11C SEC22A SEC24B SEC31A SEC61B SEC62 SECISBP2L SELENOF SELENOH SELENOK SELENOM SELENOW SELPLG SEM1 SEMA4D SENP7 SEPHS2 SEPTIN11 SEPTIN2 SEPTIN7 SEPTIN9 SERBP1 SERINC1 SERINC3 SERPINB1 SERPINB9 SETD2 SETD5 SF1 SF3A1 SF3A2 SF3A3 SF3B1 SF3B2 SF3B3 SF3B4 SFI1 SFMBT2 SFSWAP SFXN1 SGF29 SGK3 SGMS1 SGTB SH2D1A SH3GLB1 SHARPIN SHFL SHISAL2A SHOC2 SIDT1 SIK3 SINHCAF SIPA1L1 SIRAL2 SIVA1 SKAP1 SKIC3 SKP1 SLA SLAIN1 SLAIN2 SLC12A6 SLC16A10 SLC20A2 SLC25A26 SLC25A3 SLC25A36 SLC25A46 SLC25A5 SLC25A53 SLC2A3 SLC30A5 SLC30A7 SLC30A9 SLC35E2B SLC35H1 SLC38A1 SLC39A10 SLC3A2 SLC44A2 SLC4A7 SLC71A1 SLC7A6 SLC8B1 SLF2 SLFN12L SLIRP SLK SLMAP SLU7 SMAD4 SMAP1 SMARCA5 SMARCC2 SMC1A SMC3 SMDT1 SMG1 SMG6 SMG7 SMIM10L1 SMIM20 SMIM26 SMIM7 SMNDC1 SMURF1 SNAP23 SNAPC5 SND1 SNRK SNRNP200 SNRNP40 SNRNP70 SNRPA SNRPA1 SNRPB SNRPB2 SNRPD1 SNRPD2 SNRPE SNRPF SNRPG SNRPN SNU13 SNW1 SNX1 SNX14 SNX17 SNX2 SNX29 SNX6 SNX9 SOD1 SOD2 SON SOS2 SP100 SP110 SP140 SP140L SP3 SP4 SPAG7 SPAG9 SPART SPATA13 SPCS2 SPECC1L SPEN SPG11 SPG21 SPG7 SPIDR SPINT2 SPON1 SPOP SPPL3 SPSB3 SPTAN1 SPTBN1 SREK1 SREK1IP1 SRFBP1 SRI SRM SRP19 SRP54 SRP72 SRP9 SRPK1 SRPRA SRRT SRSF11 SRSF2 SRSF3 SRSF8 SRSF9 SS18 SS18L2 SSBP1 SSBP2 SSBP3 SSNA1 SSR2 SSR3 SSR4 SSU72 ST13 ST6GAL1 STAG1 STARD3 STAT1 STAT4 STAT5B STAU2 STEAP1B STIM1 STIM2 STIP1 STK17A STK24 STK26 STK38 STMN1 STMN3 STMP1 STRAP STRN STUB1 STX16 STX17 STX4 STX5 STXBP2 STXBP5 SUB1 SUCLG2 SUCO SUMF2 SUPT16H SUPT20H SUPT3H SUPT4H1 SUPT6H SURF4 SUZ12 SYF2 SYNCRIP SYNE1 SYNE2 SYNGR2 SYTL1 SZRD1 TAB2 TAF10 TAF11 TAF15 TAF1D TAF7 TAF9 TAGLN2 TAOK3 TAPBP TARDBP TARS3 TASOR TASP1 TATDN1 TBC1D1 TBC1D10A TBC1D10C TBC1D5 TBCA TBCB TBCC TBCK TBL1XR1 TCEA1 TCERG1 TCF12 TCP1 TDG TDRD3 TECPR1 TENT2 TERF1 TERF2IP TES TET2 TFAM TFB1M TFDP2 TGFBR2 TGIF1 TGOLN2 TGS1 THADA THAP11 THAP12 THAP7 THOC1 THOC2 THOC3 THRA THRAP3 THUMPD1 THYN1 TIA1 TIAL1 TIMM13 TIMP1 TKT TLK2 TLN1 TM2D3 TM9SF3 TMBIM1 TMBIM6 TMC8 TMED10 TMED2 TMED4 TMED9 TMEM106B TMEM128 TMEM131 TMEM131L TMEM134 TMEM147 TMEM14B TMEM14C TMEM154 TMEM160 TMEM179B TMEM18 TMEM183A TMEM204 TMEM238 TMEM243 TMEM248 TMEM256 TMEM258 TMEM259 TMEM260 TMEM35B TMEM41B TMEM50B TMEM59 TMEM63A TMEM71 TMEM87A TMEM87B TMEM9B TMF1 TMOD3 TNFAIP8 TNFRSF14 TNIK TNIP1 TNKS TNKS2 TNRC6A TNRC6B TOM1L2 TOMM22 TOMM5 TOMM70 TOP1 TOP2B TOR1AIP1 TOX4 TPGS2 TPI1 TPK1 TPM3 TPP2 TPR TPRKB TPST2 TRA2B TRABD TRABD2A TRAF1 TRAF5 TRANK1 TRAPPC1 TRAPPC12 TRAPPC5 TRAPPC6A TRAPPC9 TRAT1 TRERF1 TRIM14 TRIM22 TRIM28 TRIM38 TRIM4 TRIM52 TRIM56 TRIP12 TRMO TRMT10B TRMT10C TRMT112 TRMT13 TRNT1 TRPC4AP TRPM7 TRRAP TSC22D3 TSEN54 TSGA10 TSLIG1 TSNAX TSPAN14 TSPO TSR2 TSTD1 TTC1 TTC14 TTC17 TTC19 TTC39B TTC39C TTN TUBA1A TUBA4A TUBGCP2 TUFM TUG1 TUT4 TUT7 TWF2 TXN TXN2 TXNDC12 TXNL1 TXNL4A TXNRD1 TZMP1 U2AF1 U2AF2 U2SURP UBA3 UBA6 UBAC2 UBALD2 UBAP2L UBASH3A UBC UBE2B UBE2D2 UBE2E1 UBE2E3 UBE2F UBE2G2 UBE2H UBE2I UBE2J2 UBE2K UBE2N UBE2R2 UBE3A UBE3C UBE4A UBL7 UBLCP1 UBN1 UBQLN1 UBQLN2 UBR1 UBR2 UBR5 UBXN1 UBXN11 UBXN2A UCHL5 UCP2 UFC1 UGP2 UHMK1 UHRF2 UIMC1 UMAD1 UPF3B UQCR11 UQCRB UQCRC1 UQCRC2 UQCRQ URM1 USO1 USP1 USP10 USP14 USP15 USP22 USP24 USP3 USP33 USP34 USP4 USP47 USP48 USP7 USP9X USP9Y UTP18 UTRN UVRAG UXS1 VAMP2 VAMP5 VAMP8 VAPA VCP VDAC1 VDAC2 VDAC3 VEGFB VEZF1 VIPR1 VKORC1 VMP1 VPS13C VPS13D VPS29 VPS35 VPS41 VPS4A VPS4B VPS51 VPS53 VPS8 VRK1 VSIR VTA1 VWA8 WAPL WASF2 WASHC2A WASHC2C WASHC3 WASHC4 WDR1 WDR33 WDR37 WDR43 WDR59 WDR6 WDR70 WHAMM WIPF1 WIPI2 WNK1 WTAP WWOX WWP1 XIAP XPO1 XPO4 XPO6 XPR1 XRCC6 XRN2 YAF2 YARS1 YBX3 YIPF4 YIPF5 YJU2B YLPM1 YME1L1 YPEL2 YPEL3 YTHDC1 YTHDC2 YTHDF2 YWHAE YY1 ZBED11 ZBED5 ZBTB20 ZBTB25 ZBTB38 ZBTB7A ZC3H13 ZC3H14 ZC3H7A ZC3H8 ZC3HAV1 ZCCHC7 ZCCHC9 ZDHHC6 ZFAND5 ZFC3H1 ZFP36L1 ZFP90 ZFP91 ZFTRAF1 ZHX2 ZKSCAN1 ZMAT1 ZMAT2 ZMYM2 ZMYM4 ZMYM5 ZMYM6 ZMYND11 ZMYND8 ZNF101 ZNF106 ZNF14 ZNF141 ZNF146 ZNF22 ZNF266 ZNF274 ZNF277 ZNF280D ZNF292 ZNF302 ZNF32 ZNF33A ZNF33B ZNF37A ZNF394 ZNF414 ZNF428 ZNF431 ZNF44 ZNF451 ZNF480 ZNF493 ZNF506 ZNF512 ZNF609 ZNF611 ZNF639 ZNF644 ZNF652 ZNF654 ZNF655 ZNF706 ZNF708 ZNF721 ZNF75D ZNF770 ZNF827 ZNF83 ZNF831 ZNF862 ZNF91 ZNFX1 ZNG1B ZNG1E ZNHIT1 ZNHIT3 ZNRD2 ZRSR2 ZSWIM7 ZXDC ZYX ZZEF1

Column: 41375_2026_2920_MOESM2_ESM.xlsx-Table_S4-Unnamed_10
Genes (1699): AAMP AASDHPPT ABCF1 ABHD13 ABHD14A ABHD17A ABI1 ACADM ACADVL ACBD6 ACP1 ACTN4 ACTR10 ACTR6 ACYP2 ADA2 ADAM10 ADARB2 ADD1 ADH5 ADI1 ADIPOR1 ADRM1 ADSL AFF1 AFF4 AGFG1 AGGF1 AGO2 AGTPBP1 AHNAK AHSA1 AIDA AIMP1 AK2 AKAP11 AKIRIN1 AKNA AKR1A1 AKT3 ALKBH5 ALKBH7 ALOX5AP AMD1 AMMECR1 AMZ2 ANAPC5 ANKH ANKHD1 ANKIB1 ANKRD10 ANKRD36C ANKRD49 ANKZF1 ANO6 ANP32A ANTXR2 ANXA2R ANXA5 ANXA6 AP1M1 AP2B1 AP2S1 AP3B1 APC APEX1 APH1A API5 APMAP APPBP2 AQP3 ARAP2 ARCN1 ARFGAP3 ARFGEF1 ARFRP1 ARHGAP12 ARHGAP30 ARHGAP5 ARHGDIA ARHGEF1 ARHGEF18 ARHGEF2 ARHGEF7 ARID1A ARID2 ARID4A ARIH2 ARL14EP ARL15 ARL2BP ARL5A ARPC1A ARPC4 ARPP19 ARRB2 ARRDC3 ASB8 ASCC3 ASF1A ASXL1 ATAD1 ATF2 ATF4 ATF6 ATF7IP2 ATG3 ATIC ATP5F1B ATP5F1C ATP5MC3 ATP5PF ATP6AP1 ATP6AP2 ATP6V0C ATP6V0E2 ATP6V1E1 ATP6V1G1 ATP8A1 ATP8B2 ATPAF1 ATR ATXN1 ATXN10 ATXN2L ATXN7 ATXN7L1 AUH AURKAIP1 AVL9 B3GAT3 BANF1 BAX BBS9 BCAS2 BCAS3 BCCIP BDP1 BET1L BEX2 BEX3 BEX4 BICRAL BIRC3 BLOC1S2 BLOC1S6 BMI1 BNIP2 BNIP3L BRI3 BRIX1 BRWD1 BSDC1 BSG BST2 BTBD9 BTN3A1 BTN3A3 BUB3 BUD23 BUD31 C11orf68 C11orf98 C15orf40 C18orf32 C1D C1GALT1 C1QBP C6orf62 C9orf78 CAB39 CABIN1 CACYBP CALCOCO2 CALM3 CAMK1D CAMKMT CAMLG CAP1 CAPN2 CAPN7 CARD16 CASK CASP1 CASP4 CASP8 CAST CBL CBX3 CBX5 CCDC107 CCDC12 CCDC124 CCDC14 CCDC174 CCDC186 CCDC28A CCDC59 CCDC85B CCDC88C CCM2 CCNC CCNDBP1 CCNG1 CCNH CCNK CCNL1 CCNL2 CCR6 CCT3 CCT5 CCT6A CCT8 CD2 CD226 CD27 CD28 CD2BP2 CD40LG CD46 CD47 CD53 CD58 CD59 CD6 CD63 CD7 CD74 CD81 CD82 CD84 CDC16 CDC25B CDC26 CDC27 CDC42EP3 CDC42SE1 CDC50A CDC5L CDHR3 CDIPT CDK11A CDK11B CDK17 CDK5RAP3 CEBPZOS CELF1 CEMIP2 CENPC CENPT CEP135 CEP290 CEP68 CEP85L CFAP298 CFDP1 CGGBP1 CHCHD7 CHD1 CHD3 CHD6 CHD7 CHD9 CHLSN CHMP1B CHMP2A CHMP3 CHMP4A CHMP7 CHORDC1 CHTOP CHURC1 CIAO2A CLASP1 CLASP2 CLEC2B CLEC2D CLIC1 CLINT1 CLPP CLTB CLTC CMTM3 CMTM7 CMTM8 CNIH1 CNOT1 CNOT11 CNOT2 CNOT4 CNOT6L CNOT7 CNOT8 CNPPD1 COA1 COMMD7 COPE COPS2 COPS5 COPS9 COPZ1 CORO7 COX14 COX19 COX7B CPSF6 CREB1 CREBL2 CREBZF CRIP1 CRLF3 CRTC3 CRYBG1 CS CSGALNACT1 CSGALNACT2 CSK CSNK1D CSNK1G2 CSNK2A1 CTBP1 CTNNB1 CTSB CTSL CUL3 CUL5 CUTA CUX1 CWC15 CWC27 CWF19L2 CYB5R3 CYBA CYC1 CYFIP2 CYLD CYP20A1 CYTH1 DAAM1 DAZAP1 DAZAP2 DBF4 DBI DCK DCP1A DCTN3 DDHD1 DDRGK1 DDX1 DDX17 DDX39A DDX39B DDX3Y DDX6 DECR1 DENND1B DENND4A DGKD DGKZ DHPS DHRS7 DHX15 DHX29 DHX36 DHX9 DIAPH2 DIDO1 DIMT1 DIPK1A DIS3 DKC1 DLG1 DMAC1 DMTF1 DNAJA1 DNAJA2 DNAJB1 DNAJB14 DNAJB6 DNAJC1 DNAJC15 DNAJC19 DNAJC2 DNAJC21 DNAJC4 DNAJC7 DNAJC9 DNPH1 DNTTIP2 DOCK11 DOCK2 DOCK8 DOK2 DPF2 DPM1 DPM3 DPP8 DPYD DTNB DUS1L DUSP11 DYM DYNLRB1 DYNLT3 DYRK1A DYRK2 E2F4 EAPP ECE1 ECH1 ECHDC1 ECHS1 ECI2 EDEM3 EFHD2 EFR3A EIF1AX EIF1B EIF2A EIF2AK2 EIF2S1 EIF2S2 EIF3B EIF4E EIF4E2 EIF4E3 EIF4EBP2 EIF4G1 EIF5 EIF5A EIF6 ELMO1 ELOC ELOVL5 ELP2 ELP4 EMB EMC6 EMC7 ENO2 ENOSF1 ENTPD4 ENY2 EPC1 EPHA4 EPS15 ERAP1 ERAP2 ERC1 ERCC5 ERGIC2 ERGIC3 ERLEC1 ERN1 ERO1A ERO1B ERP44 ESCO1 ESYT1 ETNK1 ETS1 ETV6 EVI2B EVL EXOC4 EXOC6B EXOSC1 EXOSC8 EZH1 FAAP20 FAF1 FAM107B FAM111A FAM120AOS FAM177A1 FAM193A FAM204A FBL FBLN7 FBXL17 FBXL3 FBXO11 FBXO21 FBXO3 FBXO33 FBXO34 FBXO7 FBXO9 FBXW5 FBXW7 FDX1 FERMT3 FGFR1OP2 FHIP2A FIP1L1 FIS1 FKBP11 FKBP1A FLII FLNA FLOT1 FLT3LG FMNL1 FNBP4 FNIP1 FNTA FOXO1 FOXP1 FTO FUS FUT8 FYTTD1 G3BP1 GABARAPL2 GADD45GIP1 GATA3 GBP4 GBP5 GCC2 GDI1 GGNBP2 GHITM GIGYF2 GIMAP2 GIMAP7 GIT2 GKAP1 GLG1 GLOD4 GLUD1 GMFG GNAQ GNB5 GNG2 GNL1 GOLGA4 GOLGA8A GOLM2 GOPC GPATCH8 GPBP1 GPI GPR174 GPR65 GPSM3 GRAMD1A GRK6 GRSF1 GSDMD GSTK1 GSTO1 GSTP1 GTF2B GTF2F1 GTF2I GTPBP10 H1-3 H2AC20 H4C5 HADHA HADHB HAGH HAPLN3 HAX1 HBP1 HBS1L HCST HDAC3 HDAC7 HDLBP HEATR5B HECA HECTD1 HECTD4 HELB HELZ HERC3 HERPUD1 HEXD HIBCH HINT1 HIPK3 HM13 HMCES HMGA1 HMOX2 HNRNPA0 HNRNPA2B1 HNRNPAB HNRNPH1 HNRNPH3 HNRNPL HNRNPM HNRNPR HNRNPUL2 HOOK3 HPCAL1 HPS1 HSP90AA1 HSP90AB1 HTATIP2 HTATSF1 IARS2 IBTK ICAM2 ICE1 ICE2 ICOS IDH3G IER2 IER3IP1 IFI16 IFITM2 IFT25 IGF2R IK IKZF1 IL10RA IL10RB IL32 IL6R ILF2 ILF3 ILK IMMP2L ING4 ING5 INO80D INPP4B INPP5D INTS11 INTS6 INVS IP6K2 IPO7 IQGAP1 IRF2 IRF9 ISCA1 ISG15 ISG20 IST1 ITFG1 ITGA4 ITGA6 ITGB1 ITM2A ITM2B ITPKB ITPR2 ITSN2 IWS1 JADE1 JAK1 JCHAIN JPT1 JUN JUND KANSL1 KAT7 KCMF1 KCNA3 KDM2A KDM3A KDM5D KDM6A KDM7A KDSR KGD4 KHDC4 KHDRBS1 KIAA0586 KIAA1143 KIAA1328 KIDINS220 KIF5B KIFAP3 KLF6 KLHDC2 KLHL20 KMT2C KPNA5 KRIT1 KRT10 KRTCAP2 LAMTOR2 LAMTOR5 LAPTM4A LARP1 LARP4B LARP7 LAT LCOR LCP2 LDB1 LDLRAP1 LENG8 LFNG LGALS3 LIMD2 LIME1 LMAN1 LMBR1 LNPEP LPAR6 LPIN1 LRCH3 LRPPRC LRRC8D LSM14A LSM3 LSM4 LSM6 LSP1 LTA4H LTAP1 LUC7L2 LY6E LY75 LYAR LYPLA2 LZIC M6PR MACROH2A1 MAD1L1 MAF MAGED2 MAGOH MAGT1 MAL MAP1LC3B MAP2K1 MAP2K5 MAP3K1 MAP3K2 MAP3K3 MAP3K4 MAP4 MAP4K1 MAP4K4 MAP7D1 MAPK1 MAPK14 MAPK1IP1L MAPK8 MAPKAP1 MARF1 MARK2 MARK3 MAZ MBD1 MBD2 MBD4 MBD5 MBNL2 MBTPS1 MCM3AP MCM9 MCPH1 MCRIP1 MCRS1 MDFIC MDH1 MDM4 MDN1 ME2 MEA1 MECP2 MED13 MED28 METAP2 METTL23 METTL9 MFF MFHAS1 MFSD6 MGA MGST3 MIA3 MIB1 MICU2 MIEN1 MIER1 MIF4GD MITD1 MKNK2 MKRN1 MLLT10 MLLT6 MMP24OS MOB1A MOGS MON2 MORC3 MPC1 MPC2 MPG MPHOSPH10 MPHOSPH8 MPLKIP MRFAP1 MRFAP1L1 MRPL18 MRPL20 MRPL24 MRPL3 MRPL33 MRPL54 MRPL55 MRPS12 MRPS16 MRPS18B MRPS18C MRPS30 MRPS31 MRPS33 MRPS35 MSH3 MSN MT-ND6 MT2A MTA2 MTF2 MTG1 MTIF3 MTLN MTPN MTREX MTRFR MX2 MXD4 MXI1 MYCBP2 MYD88 MYDGF MYO1F MYO9B N4BP2L1 NAA15 NAA38 NADSYN1 NAE1 NAGK NAP1L4 NAXE NBDY NBEAL1 NBPF12 NBPF15 NBPF26 NBR1 NCBP2 NCBP2AS2 NCK1 NCKAP1L NCOA2 NCOA7 NDEL1 NDRG3 NDUFA10 NDUFA2 NDUFA6 NDUFA7 NDUFA9 NDUFB11 NDUFB4 NDUFB6 NDUFB7 NDUFB8 NDUFB9 NDUFC1 NDUFC2 NDUFS1 NDUFS2 NDUFS4 NDUFS6 NDUFS7 NDUFS8 NECAP2 NEDD8 NEK1 NEK9 NELFE NELL2 NEMF NENF NFAT5 NFATC2IP NFE2L2 NFKBIA NFX1 NGDN NIBAN1 NIFK NINJ1 NIPBL NKAP NKTR NLRC5 NME2 NMT2 NOL7 NOLC1 NONO NOP10 NOP56 NOTCH2NLC NPC2 NPHP3 NR1D2 NR1H2 NR2C2 NR3C2 NRDC NRF1 NSFL1C NSMAF NSMCE3 NSRP1 NSUN2 NT5C2 NT5DC1 NUBP2 NUCB1 NUCB2 NUDC NUDT16L1 NUDT21 NUDT3 NUMA1 NUP107 NUP153 NUP210 NUTF2 OAS2 ODF2L OFD1 OGDH OPA1 ORC2 ORMDL2 OSBPL8 OSBPL9 OSTF1 OXCT1 OXNAD1 P2RY8 P4HB PABPC4 PABPN1 PAG1 PAGR1 PAIP2 PAM PANK2 PAPOLA PARK7 PARN PARP14 PARP4 PATJ PAXBP1 PBX3 PBX4 PBXIP1 PCBP1 PCED1B PCM1 PCMT1 PCMTD1 PCMTD2 PCNP PCNX4 PDAP1 PDCD10 PDCD2 PDCD4 PDCD6 PDCD6IP PDE7A PDE8A PDIA3 PDIA4 PDK3 PDS5A PDS5B PDSS2 PEBP1 PFDN2 PFDN4 PFKL PGAM1 PGLS PGRMC2 PHACTR2 PHACTR4 PHAX PHB1 PHB2 PHC3 PHF1 PHF10 PHF12 PHF19 PHF20 PHF3 PHKB PHTF2 PHYKPL PI4KA PICALM PIGC PIK3C3 PIK3CA PIK3CD PIK3R5 PIKFYVE PIM1 PIN1 PIN4 PITHD1 PITPNB PKM PKN2 PLCL1 PLEKHA1 PLEKHA7 PLEKHJ1 PLIN2 PLP2 PLSCR3 PMEPA1 PMPCB PNKD PNPLA2 POLR1H POLR2E POLR2G POLR2I POLR2J POLR3GL POM121 PPA1 PPA2 PPHLN1 PPIE PPIH PPM1G PPP1CC PPP1R10 PPP1R11 PPP1R18 PPP1R2 PPP1R35 PPP1R7 PPP2CA PPP2R1A PPP2R2A PPP2R2D PPP2R3C PPP2R5A PPP2R5C PPP2R5E PPP3CB PPP3CC PPP4R3A PPP4R3B PPP6C PPP6R2 PPWD1 PRDX3 PRELID3B PREX1 PRKAG2 PRKAR1A PRKN PRPF31 PRPF38A PRR14L PRRC2A PRRC2B PRRC2C PSMA2 PSMA3 PSMA5 PSMA7 PSMB2 PSMB3 PSMB4 PSMB6 PSMB7 PSMC2 PSMC3 PSMC5 PSMC6 PSMD1 PSMD11 PSMD2 PSMD3 PSMD6 PSMD7 PSMD9 PSMF1 PSPC1 PTBP1 PTCD3 PTEN PTOV1 PTPN1 PTPN2 PTPN6 PTPN7 PTTG1IP PUM1 PUM2 PUM3 PURA PYM1 PYURF QRICH1 R3HCC1L RAB10 RAB18 RAB27A RAB33A RAB3GAP2 RAB4A RAB4B RAB5B RAB5IF RAB6A RAB7A RAB8A RABGAP1L RABGEF1 RABL6 RAD21 RAD23B RAF1 RALGAPA1 RALGAPA2 RALGDS RALY RAN RANGRF RAP2B RAPGEF1 RARS2 RASA2 RASA3 RASAL3 RASGRP1 RASSF3 RASSF7 RBM17 RBM23 RBM26 RBM27 RBM38 RBM4 RBPJ RC3H1 RC3H2 RCN2 RCOR3 RECQL REEP5 REL RELCH REPS1 REST RETREG1 REV3L REXO2 RFC1 RFFL RFX7 RGCC RGS10 RGS14 RGS19 RHBDD2 RHEB RHOG RHOT2 RICTOR RIGI RILPL2 RNF113A RNF114 RNF115 RNF145 RNF166 RNF167 RNF168 RNF169 RNF19A RNF214 RNF216 RNF220 RNF34 RNF38 RNF4 RNF5 RNF7 RNH1 RNPC3 RNPEPL1 RNPS1 ROCK1 RPA3 RPAIN RPAP2 RPN1 RPN2 RPP21 RPS27L RPS6KA3 RPS6KA5 RPTOR RRP1B RRP36 RRP7A RSU1 RTF1 RTN4 RUNX1 RUNX2 RUNX3 RWDD1 S100A10 S1PR1 S1PR4 SACM1L SAFB SAMD9L SAP30BP SAR1A SARNP SASH3 SAT1 SAT2 SATB1 SCAF11 SCAF4 SCAMP2 SCAMP3 SCAND1 SCFD1 SCLT1 SCNM1 SCP2 SDCCAG8 SDF4 SDHA SDHB SDR39U1 SEC11A SEC24B SECISBP2 SECISBP2L SELENOF SELENOH SELENOK SELENOT SELENOW SELPLG SEPHS2 SEPTIN1 SEPTIN2 SERINC5 SERPINB9 SETD5 SETX SF3A2 SF3A3 SF3B3 SFPQ SGF29 SGK3 SGMS1 SH2D1A SH2D2A SH3GLB1 SH3KBP1 SHARPIN SHISAL2A SHOC2 SIPA1 SIPA1L1 SIRPG SIRT7 SIT1 SIVA1 SKAP1 SKIC3 SKIL SLA SLAIN2 SLAMF6 SLBP SLC25A39 SLC2A3 SLC2A4RG SLC30A7 SLC30A9 SLC35E2B SLC38A2 SLC4A1AP SLC4A7 SLC71A1 SLFN12L SLK SLMAP SLTM SLU7 SMAD3 SMAD4 SMARCC2 SMARCD1 SMC1A SMC4 SMG1 SMIM10L1 SMIM26 SMU1 SMURF2 SMYD3 SNAP23 SND1 SNF8 SNRNP200 SNRNP70 SNRPA SNRPA1 SNRPB2 SNRPD1 SNRPD3 SNX1 SNX14 SNX17 SNX20 SNX29 SNX3 SOD1 SOS1 SP100 SP140 SP4 SPART SPATA13 SPCS2 SPCS3 SPG21 SPG7 SPIDR SPOP SPPL3 SQOR SREK1 SREK1IP1 SRGN SRI SRP54 SRRT SRSF4 SRSF5 SS18 SS18L2 SSB SSH2 SSRP1 ST3GAL1 ST8SIA4 STARD3 STAT1 STAT4 STAT5B STAT6 STAU1 STAU2 STEAP1B STIM1 STIM2 STING1 STIP1 STK10 STK38 STK39 STMN1 STRAP STX16 STX5 STX8 STXBP2 STXBP5 SUCLG2 SUCO SUDS3 SUGT1 SUMO3 SUN2 SUPT3H SUPT6H SURF4 SVIP SYF2 SYNCRIP SYNE2 SYNGR2 SYPL1 SYTL1 SZRD1 TADA3 TAF11 TAF15 TAF7 TAGAP TALDO1 TANK TAP1 TARDBP TASOR2 TBC1D1 TBC1D14 TBC1D15 TBC1D2B TBCK TBL1X TBL1XR1 TCEAL8 TCP1 TCP11L2 TDG TDP2 TDRD3 TECR TERF1 TEX264 TFAM TFG TGFB1 TGIF1 THAP11 THAP7 THEMIS THOC2 THUMPD1 TIA1 TIAL1 TIAM1 TIMP1 TIPARP TIPRL TKT TM2D1 TMC6 TMCC1 TMCO1 TMED2 TMED9 TMEM106B TMEM147 TMEM14B TMEM154 TMEM156 TMEM160 TMEM165 TMEM183A TMEM203 TMEM204 TMEM238 TMEM243 TMEM258 TMEM65 TMEM71 TMEM87A TMEM9B TMF1 TMPO TMUB1 TMX4 TNFRSF14 TNFRSF1B TNFRSF25 TNFSF12 TNFSF8 TNIK TNIP1 TNRC6C TOM1 TOMM22 TOMM5 TOMM6 TOMM70 TOP1 TOP2B TP53I13 TPI1 TPM4 TPRG1L TRAF3 TRAF5 TRAK2 TRAM1 TRANK1 TRAPPC1 TRAPPC10 TRAPPC3 TRAPPC4 TRAT1 TRERF1 TRIM14 TRIM22 TRIM28 TRIM44 TRIM8 TRIP11 TRIR TRNT1 TRPC4AP TRRAP TSG101 TSHZ2 TSLIG1 TSNAX TSPAN14 TSPAN5 TSR3 TTC14 TTC19 TTC39C TUBA1A TUBA4A TUFM TUG1 TUT7 TWF2 TXK TXN2 TXNDC12 TXNIP TZMP1 U2AF1 U2AF1L4 U2AF2 UBA2 UBA3 UBA6 UBALD2 UBAP1 UBASH3A UBE2B UBE2D3 UBE2E1 UBE2F UBE2G1 UBE2G2 UBE2H UBE2I UBE2L6 UBE2M UBE2Q2 UBE2R2 UBE4A UBE4B UBL3 UBN1 UBR2 UBXN1 UBXN11 UBXN4 UCHL5 UCP2 UFC1 UFL1 UGP2 UHRF2 UIMC1 ULK4 UMAD1 UPP1 UQCC5 USP1 USP10 USP15 USP16 USP22 USP24 USP25 USP33 USP4 USP47 USP48 USP53 USP7 USP9Y UTP3 UTY UVRAG UXS1 UXT VAMP2 VAMP8 VASP VBP1 VDAC2 VDAC3 VEGFB VIRMA VKORC1 VPS13C VPS36 VPS39 VSIR VTA1 VTI1A WASHC2A WASHC2C WASHC4 WBP1 WBP11 WDR1 WDR33 WDR43 WDR7 WDR82 WHAMM WIPI2 WTAP WWP1 WWP2 XPA XPO4 XRCC6 XRN1 YAF2 YDJC YIPF3 YIPF4 YJU2B YLPM1 YTHDC1 YWHAE YWHAH YWHAQ YWHAZ YY1 YY1AP1 ZBED11 ZBTB1 ZBTB38 ZBTB44 ZC3H11A ZC3H14 ZC3H15 ZC3H7A ZC3H8 ZCCHC7 ZCRB1 ZDHHC20 ZDHHC6 ZFAND2B ZFAND5 ZFAND6 ZFP36 ZFP36L1 ZFP91 ZFR ZMAT2 ZMYM4 ZMYM5 ZMYM6 ZNF101 ZNF146 ZNF160 ZNF207 ZNF277 ZNF280D ZNF292 ZNF33B ZNF407 ZNF430 ZNF609 ZNF611 ZNF706 ZNF721 ZNF75D ZNF766 ZNF780B ZNF800 ZNF83 ZNF831 ZNG1E ZNRF2 ZRANB2 ZSWIM7 ZXDC ZZEF1
